Paper: PMC11148292
Gene lists read by software from the paper's tables and supplementary files (Rummagene). Names were converted to human gene symbols, whatever the organism studied; row order is not kept.

Column: fendo-15-1384953.nxml-Table_1-Name
Genes (8): KMO NMNAT1 NAMPT KYNU QPRT GAPDH HAAO NMNAT3
